Paper: PMC13570270
Source: Rummagene, which extracts columns of genes from supplementary tables. Genes are given as human symbols even where the study used another organism, and not in the table's order.

Column: v1.xml-TABLE_1-Receptor
Genes (5): ALPK1 BSG LRP5 NOD1 TLR4
